Paper: PMC9131672
Gene lists read by software from the paper's tables and supplementary files (Rummagene). Names were converted to human gene symbols, whatever the organism studied; row order is not kept.

Column: 12864_2022_8579_MOESM1_ESM.xlsx-Table_S5-Unnamed_4
Caption: “The individual genomes from nine indigenous chicken ecotypes (n=5**1**)  Additional file 1. Table S1: Sample information for each chicken (72 individuals) used in this study
Genes (759): AAGAB AAK1 ABCC8 ACAP2 ACER1 ACSBG1 ACSM5 ADAMTS17 ADCY1 ADGB ADGRL2 ADI1 ADIPOQ ADORA1 ADORA2B ADPRH ADPRS ADRA1B ADRA2C ADRM1 AFDN AGRP AGTR1 AHCTF1 AHSA1 AK4 AKAP6 AKT3 ALG5 AMFR ANAPC10 ANP32B ANTXR1 AP1M1 APLNR APOB APOD ARAP2 ARFGAP2 ARFGAP3 ARFGEF1 ARFGEF2 ARHGAP12 ARHGAP25 ARHGEF26 ARID3B ARPC1B ARSJ ASCC2 ASMTL ASPN ASRGL1 ASTN2 ATF6 ATL1 ATP5F1D ATP6V0D1 ATP6V1H ATXN7 B3GLCT BABAM2 BANP BAP1 BBOX1 BBS7 BCL11A BDH1 BEGAIN BHLHE22 BLMH BMPER BRCA2 C1QTNF2 CAB39 CABP7 CACNG1 CACNG3 CACNG4 CAD CADM1 CADM2 CALR3 CAMK2D CAMKMT CAPS2 CAPZA3 CARD11 CASTOR1 CCAR1 CCDC157 CCDC89 CCNA2 CCND2 CCNDBP1 CCNJL CCNK CDC40 CDH10 CDH12 CDH3 CDH4 CDK10 CDK13 CDK14 CDKAL1 CDS2 CENPP CEP44 CEPT1 CERS3 CFAP99 CFDP1 CFL2 CGN CHAC1 CHD2 CHERP CHMP1A CHP1 CHRM3 CHRM4 CHST1 CHST11 CHTF8 CIB3 CINP CIP2A CLCC1 CLDN1 CLK3 CLP1 CLPTM1L CNMD CNOT1 COL18A1 COL19A1 COL21A1 COL4A1 COL8A1 COL8A2 COL9A3 COMMD4 COPS5 CPAMD8 CPB1 CPD CPE CPNE7 CPZ CREB3L1 CRIM1 CRY2 CRYBA4 CRYBB1 CSE1L CSMD1 CTR9 CYB5A CYB5B CYP11A1 CYP7B1 DAAM2 DACH1 DACT2 DCLK3 DCN DDHD1 DEDD DEF8 DERA DGKZ DHX36 DIAPH3 DLC1 DLG1 DLK1 DNAH1 DNAJA4 DNAJC10 DNAJC15 DNAJC3 DNAJC5G DNAJC6 DNAL1 DNMT3A DOCK2 DOCK9 DPEP1 DPYSL2 DRAM2 DRC4 DSE DTHD1 DYDC1 DYNLT2 E2F5 ECM2 EDC3 EEPD1 EFNB2 EGF EGFR EIF3B EIF4G2 ELFN1 ELMO1 ELP3 EMILIN3 ENOX1 EPB42 EPC1 EPHA3 EPM2A EPS15L1 EPSTI1 ERBB4 ERMARD ESRRG ETF1 EXOSC3 EXOSC9 EYA2 F2RL3 FAAP24 FAM135A FAM149A FAM162B FAM171A1 FAM174B FAM217B FAM32A FANCA FANCM FAT1 FAT3 FBXO30 FBXO40 FBXO8 FBXW11 FERMT2 FHOD3 FKBP3 FNDC4 FNDC7 FOXI1 FRMD1 FRY FTH1 FTO FYN FZD1 FZD3 GABRA1 GABRB2 GABRG1 GABRP GAL3ST1 GALNT18 GAP43 GAREM1 GATA5 GFI1 GFPT1 GFRA2 GINM1 GNAO1 GNPDA2 GOLGA4 GOSR1 GOT2 GPC5 GPHN GPN1 GPR141 GPR149 GPR157 GPR39 GPR55 GPR78 GPRC6A GPSM2 GRB10 GRIN2A GRK4 GRM1 GSTK1 GUCY1A2 HAS3 HELZ HENMT1 HEPH HERC4 HERPUD2 HHIP HLCS HMGCLL1 HORMAD2 HPCAL4 HPS4 HRH3 HS1BP3 HS3ST1 HS3ST4 HS3ST5 HS6ST1 HSD11B2 HSPA9 HSPH1 HTR7 HTT ID4 IDH3A IFT54 IGF1R IGFBP3 IGSF3 IKZF2 IL3 INO80 IRF1 ISM2 ITCH ITM2C ITSN2 JAK1 KATNA1 KCNB1 KCNIP1 KCNJ11 KCTD12 KCTD3 KHDRBS2 KIAA1217 KIF14 KIF25 KIF5B KIF6 KLF10 KLF12 KLHL1 KLHL28 KPNA7 KRR1 KSR1 LAMA4 LANCL2 LANCL3 LARGE1 LARGE2 LAS1L LATS1 LDAH LEPR LEPROT LGR4 LHX4 LMBRD1 LMO7 LMX1B LPIN1 LRP11 LRP12 LRP1B LRPAP1 LRRC55 LSAMP LSM14B LUM LYPD6 LYPD6B MACF1 MAD1L1 MAML2 MAMLD1 MAP3K5 MAP3K9 MAP4K5 MAP7 MAP7D1 MAPK13 MAPRE3 MATCAP2 MBNL2 MCHR2 MCPH1 MCTP2 MCUR1 MDGA1 MDK MED19 MELTF MEMO1 METTL14 METTL4 MID2 MIDEAS MIDN MIPEP MMADHC MME MMS22L MOCS1 MOK MPC1 MPLKIP MPV17 MRGBP MRM2 MRPL51 MRPL9 MSANTD1 MSN MTFP1 MTG2 MTHFD1 MTHFD1L MTMR3 MTNR1A MYBPH MYCBP2 MYO16 MYO1F N4BP2L1 NBAS NCAPD2 NCOR1 NCOR2 NDC80 NDST4 NDUFA10 NECTIN1 NEFL NEFM NEIL1 NF2 NFAT5 NFU1 NHSL2 NIP7 NIT1 NME8 NMT2 NOS2 NOTCH2 NPM1 NPSR1 NRP1 NRXN3 NSMCE2 NT5C1A NT5DC1 NTNG1 NTSR1 NUBP1 NUCB2 NUDT1 NUDT21 NUP93 OGN OLAH OLFML2B OMD OPHN1 OSBP2 OSBPL2 OSR2 OTC OTOS P2RX3 P3H2 PABPC4 PACRG PACS2 PACSIN2 PACSIN3 PARD3 PARP3 PCBP4 PCCA PCDH1 PCDH8 PCMT1 PCNA PCNX1 PCSK2 PDAP1 PDE1A PDE1C PDIA5 PDS5B PDZK1 PES1 PEX16 PEX7 PFDN2 PGPEP1L PHF10 PHF2 PHF20 PHF21A PHLPP1 PIGZ PIK3C2G PINX1 PLA2G15 PLCG1 PLCZ1 PLD5 PLEKHG1 PLOD2 PNPLA4 POP1 PPIE PPIL4 PPM1E PPP1R3D PPP6R3 PRDM5 PREPL PREX1 PRICKLE2 PRKD1 PRKG1 PRKN PRL PRNP PROM2 PROX1 PRPF38B PRRG1 PRSS12 PSMA7 PSMB4 PSMD6 PSMD7 PSME4 PSMG3 PTH1R PTPRQ PTTG1IP QKI QSOX1 RAB32 RALA RALGAPA1 RALY RASSF2 RBBP6 RBFOX1 RBKS RBM5 RCOR1 RDH14 RFX6 RFXAP RGS7 RIDA RMDN1 RMND1 RNF182 RNF215 RNF216 ROGDI RORC RPAP2 RPL13 RPN2 RPP38 RPS6KA2 RPS7 RRH RSU1 RTN4R RTN4RL2 RXFP2 RYR3 S100A10 SASH1 SCCPDH SCG3 SCNN1A SDHB SEC22B SEC63 SEMA3G SEMA5A SEMA7A SERPING1 SETD3 SETD6 SF3A1 SF3B5 SFRP4 SFT2D1 SH2D1B SH3BP4 SH3PXD2B SIN3B SKIC8 SLA2 SLAIN1 SLC12A3 SLC16A7 SLC19A1 SLC25A24 SLC25A6 SLC26A8 SLC30A4 SLC35C1 SLC35E1 SLC35F5 SLC45A1 SLC4A10 SLC4A11 SLC4A1AP SLC5A6 SLC6A18 SLC6A4 SLC7A9 SLCO4A1 SLIT3 SLITRK6 SLU7 SMAD3 SMAD9 SMC6 SMCHD1 SMOC2 SMPD3 SMURF1 SNTB2 SNX27 SNX6 SNX8 SPAG16 SPDL1 SPG7 SPIRE2 SPP2 SPSB1 SPTLC2 SRD5A2 SRPK1 SRPX SRRD SS18L1 SSRP1 ST3GAL6 ST8SIA2 STAC STAU1 STC1 STK10 STK11 STK3 STOML1 STRA6 STXBP3 STXBP5 SUCLG2 SUGCT SULF2 SUPT7L SVIL SYCP2 SYNE2 TAF4 TAPBPL TBC1D22B TBX20 TBXT TCF25 TDRD15 TDRKH TECPR2 TEKT2 TEKT5 TENM2 TERT TFEC TFIP11 TGM3 TGM6 THRAP3 TIMM10 TIMMDC1 TLR3 TLX3 TMEM132B TMEM184A TMEM230 TMEM38A TMEM65 TMIGD1 TMTC2 TNFRSF19 TNIP3 TNRC6A TOP1 TPCN2 TPM4 TPST2 TRAF3 TRAF3IP2 TRAPPC12 TRAPPC3 TRIB1 TRIM29 TRIM37 TRIM54 TRPC3 TRPM2 TRPM8 TSPEAR TTC19 TUFT1 TUSC3 TXNRD1 UBE2G2 UBR5 UBTD2 UFL1 UGT8 UNC93A UQCR10 USP40 UTP4 UTRN VAV3 VIPAS39 VMO1 VPS13B VPS41 VPS9D1 VSNL1 VWC2 WASHC5 WDR47 WWOX WWP1 WWP2 YIPF6 YIPF7 YPEL4 ZBTB2 ZC3H12B ZDHHC5 ZHX3 ZMAT5 ZMYND8 ZNF276 ZNF414 ZNF438 ZNF512 ZNF839 ZNFX1 ZP3 ZPBP ZSWIM7

Column: 12864_2022_8579_MOESM1_ESM.xlsx-Table_S6-Unnamed_4
Caption: “The individual genomes from nine indigenous chicken ecotypes (n=5**1**)  Additional file 1. Table S1: Sample information for each chicken (72 individuals) used in this study
Genes (268): ABHD12B ACAP2 ACTB ACTG2 ACTN1 AFDN AFG2B AHCTF1 AKT1 ALB ALDOB AMMECR1L AMPD3 ANAPC10 ANGEL2 ANXA5 APOA1 APOD ARCN1 ARF1 ARFGAP2 ARFGAP3 ARHGAP12 ARHGEF38 ARID3B ASRGL1 ATP13A4 ATP1A1 ATP5F1A ATP5F1B ATP6V1D ATXN10 B3GLCT BAP1 CAD CALB1 CALB2 CALM1 CAPS2 CAPZA2 CBLB CCNDBP1 CD276 CD4 CHMP4B CHP1 CKB CLK3 COL21A1 COL2A1 COPS4 COX10 CPE CTR9 CTTN DAAM2 DACT2 DAP DNAH1 DNAH8 DNAJC15 DSTN DYDC1 ECHDC2 EIF4G2 ENO1 ENO2 ENOX1 EPB42 EPC1 EPSTI1 ERP29 ESR2 EXOSC3 FBLN1 FH FKBP3 FNDC1 FRMD1 FYN GABRG1 GALNT18 GAP43 GAPDH GLIPR1 GLIPR1L1 GLUL GMFB GNAT1 GNB1 GOT2 GPHN GPR162 GPR174 GSK3B GSN GTPBP6 HAUS3 HBG2 HEBP1 HEBP2 HHIP HMGCL HNRNPA2B1 HORMAD2 HPCAL1 HS6ST1 HSP90AB1 HSP90B1 HSPA1A HSPA5 HSPA8 HSPB1 HSPD1 HSPH1 HTATIP2 IDH2 IFT54 IKZF2 IL3 IL5 IPMK IRAG1 IRF1 ITGB1 ITM2A ITPRID2 JMJD4 KCNMA1 KIF25 KIF5B KIF6 KLHL28 KRR1 LARGE1 LDHA LDHB LIN7B LMNB1 LMNB2 LYPD6 LYPD6B LYVE1 MAT1A MAT2B MCUR1 MDH1 MDH2 MESD MIS18BP1 MMADHC MOCS1 MPV17 MPZL1 MTHFD1 MTMR3 MTRF1 MYL2 MYL3 MYOD1 NALCN NAP1L1 NBEA NCALD NDNF NDUFV2 NEDD9 NEFL NEFM NIN NME2 OLFM4 OPA1 OSBPL8 P3H3 PACSIN2 PACSIN3 PARP3 PCDH15 PDCD10 PDIA5 PDK1 PFN2 PGAM1 PGK1 PHB1 PKM PLCXD1 PODN POLR2D POR PPA2 PPP1CB PPP1R1C PPP2CB PRDM5 PRDX6 PRKAR2B PRPF39 PSMA7 PSMD14 PSMG2 PTPN2 PYGL RAB18 RAP1A RGS5 RNF182 RPS6KC1 RPSA RRM2 RTN4R SAP130 SCCPDH SCEL SCP2 SEH1L SELP SEMA3G SERPINH1 SLAIN1 SLC30A4 SLC35F1 SLC38A3 SMOC2 SNAP25 SNAP47 SNCA SOD1 SPAG16 SRD5A2 STAG3 STMN1 STUB1 STYXL1 SVOPL TECTB TENM2 TF THY1 TMEM120A TNIP3 TPI1 TRAF3IP2 TRIM24 TRIM9 TSPAN14 TTC7A TUBB1 UBE3C UBL7 UCK2 UGGT1 USP40 VCP VDAC1 VDAC2 VSNL1 WAPL WBP4 YWHAB YWHAE YWHAG YWHAH YWHAQ YWHAZ ZNFX1 ZYG11B

Column: 12864_2022_8579_MOESM1_ESM.xlsx-Table_S7-Unnamed_1
Caption: “The individual genomes from nine indigenous chicken ecotypes (n=5**1**)  Additional file 1. Table S1: Sample information for each chicken (72 individuals) used in this study
Genes (692): ABCC3 ABCF2 ABCG5 ABCG8 ABHD8 ACAT1 ACOX2 ACSL3 ADAMTS17 ADAMTS20 ADARB2 ADGRB1 ADGRD1 ADH5 AGPAT5 AHRR AIG1 AK4 AKAP1 ALG2 ALKBH3 ALS2CL AMDHD1 AMPD1 ANGEL1 ANGPT1 ANGPT4 ANGPTL1 ANK3 ANKEF1 ANKRD40 ANKS6 ANO1 ANO2 ANO3 ANO5 ANO6 AOAH AP1S3 AP5Z1 APOA1 APOA4 AQP4 ARAP2 ARHGEF6 ARID5B ARMC1 ARMC8 ARR3 ARRDC2 ARSJ ASCC2 ASIP ASPM ASTN1 ATM ATP1B3 ATP2B1 ATP5F1C ATP6V1D ATXN10 AVEN B4GALT6 BABAM2 BBOX1 BCAS2 BCLAF1 BDH2 BDKRB2 BDNF BEGAIN BEND7 BHLHE23 BLVRA BMF BMP2K BORCS5 BRINP2 BROX BRS3 BUD13 BZW1 C1QTNF2 C2CD2L C2CD5 CABP7 CACHD1 CACNG1 CACNG4 CAMK1D CAMTA1 CASP7 CASZ1 CAVIN4 CCDC102B CCDC6 CCDC91 CCM2L CCND2 CCNJL CD40LG CD83 CD9 CDC123 CDC42BPA CDCA7 CDCA7L CDH18 CDH19 CDH7 CDH9 CDK1 CDKN2C CDON CDPF1 CELF2 CEP128 CHEK1 CHGA CHIC2 CHPT1 CHRM5 CHST9 CIRSR CISD2 CLIP2 CNOT10 CNTN3 COG3 COL9A3 COMP CORO1C COX7A2L CPA6 CREBL2 CRLF1 CRTC1 CRYL1 CSDE1 CSMD1 CSRNP3 CTTN CUL5 CYCS CYP46A1 DACH2 DBX1 DBX2 DCAF13 DCLK3 DCLRE1A DENND2C DENND4A DGKI DHTKD1 DKK2 DLK2 DLST DMRTA2 DNAH1 DNAJC24 DNAJC6 DNER DPAGT1 DRAM1 DSG2 DUSP10 DUSP15 DUSP6 EBF1 ECHDC3 EEF1AKMT1 EEPD1 EFHC1 EI24 EIF2AK4 EIF2B2 EIF2S1 EIF5 ELL ELP3 EMC7 EML4 EPS15 ERC1 ESF1 ETFDH EXT2 EXTL3 EYA4 EZH2 F13B FABP6 FADD FAF1 FAM107A FAM110A FAM3D FANCF FAR2 FARP1 FARS2 FARSB FAT4 FBLN1 FGF23 FGF6 FGL1 FIBIN FICD FKBP1A FKBP8 FMN1 FNDC3A FNIP2 FOXA1 FOXK1 FOXRED1 FSIP1 FSTL4 FZD3 GALNT13 GAS2 GATA3 GDF10 GDF2 GFOD1 GID8 GLIPR2 GLS GLT8D2 GNAT3 GNPTAB GPATCH2 GPHN GPM6A GPR155 GPR176 GREM1 GRIA4 GRIN2C GRK7 GRM8 GSTZ1 GTF2A1 GTF2IRD1 H2AC21 HABP2 HADHA HADHB HAL HBS1L HCFC2 HDAC4 HDAC9 HDDC2 HECW1 HELZ HERC4 HHAT HHIPL1 HHIPL2 HIPK2 HMBOX1 HMBS HMGA2 HS3ST5 HSD17B12 HSP90B1 HSPH1 HYLS1 IFI30 IGF1 IGFBP3 IL17D IL1RAPL1 IL5 IMMP1L ING4 INPPL1 INSR INTS9 IRAK4 IRF9 ITGB8 ITIH2 ITIH5 ITPK1 JAK1 JARID2 JUND KATNBL1 KCNA6 KCNE4 KCNG3 KCNJ16 KCNJ2 KCNJ3 KCNJ5 KCNK16 KCNK17 KCNK9 KCNQ3 KCNQ5 KCTD6 KIAA1549 KIF13A KIF18A KIF1B KIF6 KIN KITLG KLC4 KLF6 KLHDC3 KLHL26 KLHL4 KLHL42 KXD1 LANCL2 LCLAT1 LEPR LEPROT LGR4 LIN7C LRBA LRP5 LRPPRC LRRC28 LRRC73 LRRIQ1 LSM4 LTA4H LUC7L3 LYSMD4 MACC1 MALRD1 MAP3K5 MAP7 MARK3 MATCAP2 MBNL2 MBOAT1 MCM10 MCM3 MCTP2 MCUR1 MEA1 MEF2A MEGF11 METTL15 MFHAS1 MIA3 MIPOL1 MKKS MKLN1 MLH1 MLH3 MLIP MLLT10 MMP16 MMP27 MMP7 MMS22L MND1 MOGAT1 MON2 MOS MPV17L2 MRPL2 MRPL32 MRPL34 MSI2 MSMB MSRB3 MTFR2 MTTP MYB MYBBP1A MYBPC1 MYLK2 MYO10 MYO1B MYOCD NABP1 NAF1 NAV3 NCAM2 NELL1 NELL2 NF1 NF2 NFYB NGB NHERF1 NISCH NME8 NMU NOC4L NOL7 NPAT NPSR1 NR2F2 NR2F6 NRAP NRAS NRN1 NRXN1 NRXN3 NUDT5 NUDT6 NUFIP1 NUP153 NUP37 NYAP2 OMG OPTN OSBPL3 P2RY4 PACS1 PAK1IP1 PALS1 PANK4 PAPSS1 PAQR3 PAQR8 PARD3 PARP12 PARPBP PCBD2 PCM1 PCSK2 PDE4C PDE7B PDGFD PDHB PDRG1 PDZD11 PER3 PEX11G PEX14 PEX7 PFKFB3 PHYH PIM3 PITX1 PKDCC PLAG1 PLCB1 PLCB4 PLXNA4 PMCH PNOC POC1B POLR1C POLR1F PPARA PPFIA1 PPID PPP2R5D PRKAR2A PRKCQ PRKG1 PRL PRMT3 PRMT8 PSMF1 PTHLH PTK7 PTPRT PUS1 PUS3 PUS7L PWWP2A PXK PYGB RAB10 RAB11A RAB37 RAB3A RAD21L1 RAD51AP1 RAD52 RALGPS2 RALY RALYL RAN RAP2A RAPGEF4 RASA2 RASAL2 RASGRP1 RAVER2 RBM17 RBP3 RBP7 REPS2 RETREG1 RFC3 RFXAP RHOBTB1 RIBC2 RIMBP2 RIMS2 RNF11 RNF144B RNF145 RNF152 RNF182 RNF7 ROBO2 RPS20 RPS6KA2 RRP36 RSPO4 RTKN2 RUNX1T1 RXFP1 RYR3 SAR1B SART3 SATB2 SCG2 SCRN3 SCRT2 SDCBP2 SDK1 SEC16B SEC61A2 SEC61B SELENOI SEMA3C SEPHS1 SEPTIN7 SERTAD4 SFMBT2 SFRP4 SFSWAP SGK1 SH3BP4 SHROOM2 SIK2 SIK3 SIKE1 SIRT5 SLC17A6 SLC17A9 SLC22A15 SLC25A21 SLC25A30 SLC35D3 SLC38A12 SLC52A3 SLC5A12 SLC6A5 SLC7A13 SLCO3A1 SLITRK6 SLU7 SMAD9 SMARCD3 SMC1B SNAP25 SNPH SNRPF SNX13 SNX14 SOX5 SP8 SPATA4 SPINK6 SPINK7 SPNS2 SPOCK3 SPON1 SPRED1 SPTLC3 SRF SRP14 SRPRA SSH1 ST8SIA6 STAM STARD3NL STAT1 STON2 STT3A STX2 SV2B SVIP SYCP1 SYCP3 SYNE3 SYNM SYT14 TAF1A TAF3 TAFA5 TARS3 TBX3 TBXAS1 TCF15 TCF3 TCFL5 TEAD4 THBS1 TIGAR TINAG TJAP1 TMEM117 TMEM119 TMEM131L TMEM196 TMEM26 TMEM59L TMEM63C TMEM64 TMPRSS15 TNKS TNNC1 TNS1 TNS3 TOB1 TPK1 TPX2 TRDMT1 TRERF1 TRIM2 TRIM33 TRIM71 TRIP12 TRMT10A TRPC5 TSHB TSHR TSHZ1 TSHZ2 TSLIG3B TSPAN19 TSPAN9 TTC38 TTC39A TTC6 TTLL5 TWF1 TWF2 TXNRD1 TYR UBA52 UBE2D3 UBE2E3 UBE4B UBLCP1 UGP2 ULK1 UPF1 UPF2 UPK3A UQCR10 USP15 USP25 USP6NL USP7 VAMP3 VGLL1 VGLL3 VIM VOPP1 VPS11 VPS54 VWF WDR17 WDR82 WFIKKN2 WIF1 WIPF1 WNK1 WNT7B WSB1 XDH XKR7 XPO4 XPO5 YIPF3 ZFAND4 ZFYVE26 ZMAT5 ZNF365 ZNF384 ZNF395 ZNF622 ZPR1

Column: 12864_2022_8579_MOESM1_ESM.xlsx-Table_S8-Unnamed_1
Caption: “The individual genomes from nine indigenous chicken ecotypes (n=5**1**)  Additional file 1. Table S1: Sample information for each chicken (72 individuals) used in this study
Genes (170): ACAT1 ACSL3 ADGRL3 ALG2 ALS2CL AMPD1 ANKEF1 ANTXRL ARHGEF38 ASCC2 ATAD1 ATM ATP6V1D ATXN10 BCAS2 BIRC5 BMF BMPR1B BRINP2 C2CD5 CACNA2D1 CASP7 CCDC85C CCNK CDC123 CHPT1 CNOT10 CNTF COMP CRTC1 CSDE1 CTTN CYP46A1 DAAM2 DCLRE1A DENND2C DERA DHTKD1 DKK2 DLC1 DNAH1 DNER DRAM1 DTX4 DYNC2LI1 DZANK1 ECHDC3 ECT2 EEF1AKMT1 EIF2AK4 EIF2S1 ERC1 ERG ESD FAF1 FAT4 GALNT1 GALNT13 GDF10 GDF2 GLIPR2 GLT8D1 GNAL GNL3 GNPTAB GPHN GPR174 HABP2 HCRTR2 HDAC9 HIPK2 HMGA2 HSPH1 HTR2A IFT88 IRF1 ITM2A JMJD1C JMJD4 KCNJ3 KCNJ5 KIAA1549 KIF13A KIF1B LARGE1 LRCH1 LRFN2 LZIC MALRD1 MBNL2 MFHAS1 MIPOL1 MKLN1 MLIP MOGAT1 MSRB3 MYBBP1A MYBPC1 MYL3 NCAM2 NCEH1 NF2 NOL7 NPAT NRAP NRBF2 NUDT5 OPTN OVOL2 PALLD PALS1 PAPSS1 PAPSS2 PLAG1 PLCB4 PLEK2 PLEKHH2 PLEKHS1 PLXDC2 PLXNA4 PODXL POLR1C POLR3F PPA2 PRKD1 RALBP1 RANBP9 RAP2A RBM17 RBP3 RBP7 RELN RHOBTB1 RNF182 RPL29 RPS20 RTKN2 SACK1B SEC61B SIKE1 SIRT5 SLC26A5 SLC37A1 SLC9A9 SNAP47 SPCS1 SPOCK3 SRP14 ST8SIA1 SYCP1 SYCP3 TINAG TJAP1 TNNC1 TRIM71 TRIP12 TSHB TSPAN2 TTLL5 UBASH3A UBE4B UBLCP1 UQCR10 WDR82 XPO5 ZFAND4 ZFP91 ZMAT5 ZNF365 ZNF488
